Paper: PMC12743129
Gene lists read by software from the paper's tables and supplementary files (Rummagene). Names were converted to human gene symbols, whatever the organism studied; row order is not kept.

Column: sj-pdf-1-vet-10.1177_03009858251356603.pdf-4-TargetScana
Genes (12): CDKN1B, HECTD2, HOXA7, HOXB8, HOXC8, LYVE1, NECTIN1, NR6A1, ONECUT1, ONECUT2, POU2F1, YBX3

Column: sj-pdf-1-vet-10.1177_03009858251356603.pdf-4-miRDB
Genes (16): ARFGEF2, EPC2, HECTD2, HOXA7, HOXC8, IBSP, NR6A1, ONECUT2, OTOP1, POU2F1, PRTG, RFX7, SLC9A6, SOCS5, TCF12, ZMYND11

Column: sj-pdf-1-vet-10.1177_03009858251356603.pdf-5-EIF5A2
Genes (14): COLGALT2, ENY2, FOXJ3, GOLT1A, GRIN2B, ILK, IMPG1, KCNJ6, MTCP1, PDIA4, R3HDM2, SDAD1, SLC37A4, TMSB15B

Column: sj-pdf-1-vet-10.1177_03009858251356603.pdf-5-GABRG1
Genes (17): ADAM22, FOXJ3, FUT9, GALNT3, GARRE1, GFRA1, HYCC1, IKBKB, KLK4, NHSL3, NKX3-1, NR2C2, PHC3, TMEM65, TNS2, VAPB, YPEL5

Column: sj-pdf-1-vet-10.1177_03009858251356603.pdf-6-Unnamed_1
Genes (8): B3GNT5, CYP24A1, DLGAP1, GALNT3, LHX8, MKRN3, PTGR3, SNX16

Column: sj-pdf-1-vet-10.1177_03009858251356603.pdf-6-Unnamed_3
Genes (10): AOPEP, B3GNT5, CTNNB1, EED, FBXO45, PPARGC1B, STX2, TMEM135, TWF1, ZNF367

Column: sj-pdf-1-vet-10.1177_03009858251356603.pdf-7-CNOT7
Genes (14): ABHD17C, ATF2, CSRNP2, FLI1, FSCN1, HSPB8, MIF, MYO5A, ORC4, OSR1, PSMB8, SULT6B1, TRIM8, TSC1

Column: sj-pdf-1-vet-10.1177_03009858251356603.pdf-7-HSPB8
Genes (14): ABHD17C, CUX2, CXCL16, DAB2, FBXO6, FLI1, FSCN1, MRTFB, OSR1, PDE7B, PSMB8, TARP, TIPE3, TRMT9B
